Paper: PMC9977493
Gene lists read by software from the paper's tables and supplementary files (Rummagene). Names were converted to human gene symbols, whatever the organism studied; row order is not kept.

Column: jciinsight-8-161042-s033.xlsx-Control-Unnamed_0; jciinsight-8-161042-s033.xlsx-Control-gene
Caption: Supplemental table 5
Genes (819): A1BG, ABHD11, ABHD12, ABHD13, ABHD14A, ABHD3, ABHD8, ACBD5, ACD, ACP6, ACYP1, ACYP2, ADA, ADAM10, ADGRG5, AFG2A, AGAP3, AGBL5, AGER, AGFG1, AGL, AGPAT3, AGPAT5, AGTRAP, AHCTF1, AKAP1, ALG12, ALKBH6, ALMS1, AMIGO2, ANK3, ANKRD13D, ANKRD26, ANKRD28, ANKRD65, ANO6, ANP32E, ANTXR2, AP1S1, APEX2, APOO, APPBP2, APTX, AREG, ARF1, ARF3, ARFGEF2, ARHGAP24, ARHGAP6, ARID5A, ARL4C, ARPIN, ARPP19, ASB2, ATAD3B, ATF1, ATF7IP2, ATG4C, ATG4D, ATP2C1, ATP6AP1, ATXN7L3, B3GLCT, B4GALT6, B4GALT7, BAIAP3, BBS10, BBX, BCAP29, BCAT2, BCL11A, BCL2L12, BDH2, BLTP2, BMAL1, BRCC3, BRD1, BRD3, C11orf24, C11orf96, C12orf76, C15orf40, C1orf159, C1orf216, C1orf35, C21orf91, CACNA1C, CALHM2, CASP6, CCAR2, CCDC146, CCDC22, CCDC28B, CCNDBP1, CCNK, CD164, CD1E, CD40, CD52, CD84, CD99, CDC14B, CDC27, CDC73, CDK2AP1, CDK5, CDK5R1, CDV3, CEBPA, CELF1, CEMIP2, CENPF, CENPK, CENPM, CENPU, CEP290, CEP350, CEP85L, CES2, CFAP298, CFDP1, CGAS, CHD4, CHERP, CHMP2A, CHPF, CHTOP, CHURC1, CIAPIN1, CIBAR1, CIITA, CLASP1, CLDN7, CLPB, CMC1, CMPK2, CMTM6, CNBP, CNN2, CNOT7, CNPY2, CNST, COA4, COA8, COG5, COPS5, CORO2A, CPQ, CPT2, CR2, CREM, CRTC2, CST7, CTBP1, CTH, CTNNBL1, CTSC, CWC22, CXCL13, CXXC5, DARS2, DCAF5, DCBLD1, DCTN1, DCUN1D5, DDHD2, DDX10, DDX18, DDX3Y, DDX51, DEPDC4, DGKA, DGKQ, DHDDS, DHFR, DHRS1, DHRS4, DHX16, DHX29, DHX58, DIPK1A, DLD, DMAC1, DMAC2L, DMWD, DOCK9, DOP1A, DPM1, DROSHA, DTX2, DUSP1, DUSP16, DUSP23, DUSP8, DVL2, DYM, DYNC2I2, EDRF1, EHHADH, EIF1AY, EIF2B2, ELMOD2, EMB, EMD, ENG, ENOPH1, ENOX1, ENTPD5, EPHA4, EPHX1, ESR1, ESYT1, ETV5, EXOC2, EXOG, FAAP100, FADS2, FADS3, FAHD2B, FAM135A, FAM20C, FAM220A, FAM53B, FAM91A1, FANCE, FARSA, FAXDC2, FBLN2, FBXO30, FBXO33, FBXO48, FCHSD1, FCRL3, FCRL5, FER, FGFR1OP2, FKBP11, FKBP7, FKTN, FLYWCH1, FMNL1, FNBP4, FOLR2, FOS, FOXP1, FRAT1, FTSJ1, FTSJ3, FUBP1, G0S2, G6PC3, GABPB2, GATD3, GCA, GCLM, GFER, GFRA2, GHDC, GIMAP8, GINS2, GIT1, GLO1, GLRX3, GMPR2, GNAO1, GNL3L, GNMT, GNPAT, GOLGA6L10, GPLD1, GPR146, GPR15, GPR18, GRAMD1B, GRWD1, GSAP, GTF3C2, GTF3C3, GUK1, GZMA, GZMK, H2AC11, H4C5, HABP4, HACE1, HAPLN3, HDAC5, HDDC3, HEBP1, HES6, HEXD, HGH1, HIC1, HIP1, HIPK1, HIRA, HIRIP3, HLA-DRB5, HLTF, HMGN5, HNRNPLL, HOMER1, HOMER3, HOXB7, HPF1, HSPA1A, HSPA9, HSPB1, HTATSF1, HYPK, ICMT, ICOSLG, IDUA, IFI35, IGSF22, IL23R, IL6, IL6ST, ILRUN, IMMT, INTS15, INTS6L, IPO4, IRS2, ISOC1, ISY1, ITM2A, ITPK1, ITPKA, ITPR1, ITPR2, JAZF1, JUN, JUP, KCMF1, KCNK12, KCTD20, KCTD21, KCTD7, KDSR, KIAA0232, KIF5B, KLF13, KLF2, KLHDC1, KLHDC3, KPTN, KRABD4, KXD1, KYAT3, L3MBTL2, LACTB2, LAIR2, LANCL2, LBH, LDLRAD4, LEAP2, LEF1, LEPROTL1, LETM1, LHB, LILRA5, LIN7B, LMNB1, LRCH1, LRIF1, LRP1, LRRC37B, LRRC57, LSM14B, LTN1, LY75, LY9, LYL1, LYRM7, LZTFL1, M6PR, MAGOHB, MAMDC4, MANEA, MAP2K4, MAP3K7CL, MAPDA, MAPK13, MAPK9, MARK2, MAX, MBD4, MBD5, MBTPS2, MCM7, MED1, MEI1, METRNL, METTL25, METTL25B, MFSD8, MICU1, MIEN1, MIER2, MIIP, MINDY2, MINK1, MIS18BP1, MITD1, MLKL, MLLT3, MLX, MMGT1, MOSPD1, MRFAP1L1, MRM2, MRPL10, MRPL15, MRPL16, MRPL27, MRPL30, MRPL58, MRPS15, MRPS18B, MRPS18C, MRPS6, MTA2, MTBP, MTCH2, MTMR3, MUL1, MYBBP1A, MYLK, MYO15B, MYO9A, MYOM1, NAA16, NAA40, NAIP, NAMPT, NARS2, NAXE, NBPF11, NBPF14, NBPF3, NCBP1, NCDN, NCF2, NCKIPSD, NCR3, NDC1, NDUFA2, NDUFB10, NDUFV3, NECAP2, NFATC2IP, NFATC3, NFKBIZ, NIPAL3, NKAP, NLE1, NOL10, NOL11, NOL12, NOMO2, NOTCH4, NPIPB8, NPRL2, NPW, NR3C1, NR4A3, NSD3, NSUN5, NT5E, NUDCD3, NUDT17, NUDT7, NUP188, NUP37, NUP54, NXF1, OGDH, OGFOD2, ORC2, OSBPL11, P2RX1, P4HA2, P4HTM, PACC1, PAM, PAQR8, PARP15, PARP8, PASK, PAXIP1, PBXIP1, PCBD1, PCID2, PCK2, PDE12, PDE2A, PDHB, PDIA5, PELP1, PEX5, PHF2, PHF6, PHRF1, PIAS4, PIGF, PIGK, PIK3AP1, PIK3R1, PIN4, PIP5K1A, PKM, PLA2G6, PLAAT4, PLBD1, PLEKHO2, PLRG1, PLXNA3, PMM2, POC1B, POFUT4, POLE4, POLR2C, POLR3F, POMGNT2, POMZP3, POU5F2, PPIL4, PPM1M, PPP1CC, PREP, PRKAG2, PRKCA, PRMT9, PRPF18, PRR12, PSMB3, PSMD3, PSMG4, PSTK, PURA, PWWP2B, QDPR, QTRT2, RAB12, RABGAP1, RABGGTB, RAD51B, RAD51C, RAE1, RALY, RANBP9, RAPGEF5, RBBP6, RBL1, RBL2, RBM10, RBM7, RBMXL1, RCC1, RDH14, RELL1, RETREG2, REXO1, RFC2, RFC5, RFX7, RFXANK, RHOV, RINL, RIOK3, RMDN1, RMDN3, RNASEK, RND1, RNF111, RNF138, RNF170, RNF20, RNF217, RNF26, RNF5, RNFT1, RO60, RPF2, RPP14, RPS26, RPS4Y1, RRM1, RRP9, RSRC1, RTL8A, RUNX3, SACS, SAMM50, SBDS, SBF2, SBNO2, SCAF8, SCAMP3, SCML4, SCRIB, SCYL1, SDCCAG8, SEC23A, SEMA4D, SENP7, SERTAD1, SETX, SFMBT2, SFXN1, SGPP1, SH3GL1, SHLD3, SIAH1, SLA, SLAMF1, SLAMF9, SLC18B1, SLC19A2, SLC22A5, SLC23A1, SLC25A14, SLC25A34, SLC30A5, SLC30A6, SLC35A4, SLC39A1, SLC39A10, SLC39A8, SLC61A1, SLC71A1, SLC7A5, SLIRP, SMAD3, SMAD7, SMARCAD1, SMDT1, SMU1, SNAP23, SNRPB, SNX17, SNX4, SPATC1L, SPEN, SPI1, SPINDOC, SPOPL, SPOUT1, SPTAN1, SPTBN1, SRD5A1, SRR, ST7L, STAP1, STARD4, STK11, STK11IP, STK17A, STK17B, STK26, STK33, STMN1, STOML1, STRADA, STX8, SUN2, SUPV3L1, SYAP1, SYT11, SYTL3, TAB2, TACO1, TADA2B, TAF12, TAF4, TASL, TBC1D20, TBC1D8B, TBL3, TBPL1, TCHP, TCP11L2, TDRD7, TEFM, TENT5C, TEPSIN, TEX264, TEX29, TFAP4, TFEB, THAP12, THG1L, THOP1, TIMCC, TIMM8A, TLR6, TMEM158, TMEM185B, TMEM203, TMEM229B, TMEM52, TMEM62, TMPRSS3, TMTC2, TNFAIP8, TNFRSF11A, TNNI2, TNRC18, TOB2, TOM1L2, TOMM40L, TOP2B, TOR1A, TOR1AIP1, TP53RK, TRAF6, TRAK2, TRIM14, TRIM5, TRIP6, TRMT13, TSG101, TSPAN14, TSPAN33, TSR1, TTC9, TTF2, TTLL1, TTLL5, TTLL7, TUBD1, TUBG1, TUT4, TVP23B, TXNIP, UBA2, UBAP2, UBE2E2, UBE2F, UBE2I, UBE2J2, UBE2V1, UBE2W, UBE3C, UBE3D, UBE4B, UBIAD1, UBR1, UBR4, UBXN8, UCHL3, UCK2, UIMC1, UNC45A, UNK, UQCC1, URB2, USP15, USP45, USP7, USP9Y, UTP20, UTY, VAMP7, VANGL1, VDAC1, VPS28, VSTM2L, VTI1A, VWA5A, WAS, WDR33, WDR45, WDR75, WEE1, WWC3, XPR1, YWHAG, ZBTB11, ZBTB18, ZC2HC1A, ZC3H3, ZC3H7A, ZCCHC24, ZCCHC9, ZDBF2, ZFY, ZFYVE19, ZHX3, ZMYND11, ZMYND8, ZNF106, ZNF169, ZNF230, ZNF236, ZNF260, ZNF280D, ZNF3, ZNF304, ZNF398, ZNF443, ZNF460, ZNF469, ZNF483, ZNF493, ZNF497, ZNF547, ZNF554, ZNF589, ZNF592, ZNF624, ZNF658, ZNF75D, ZNF766, ZP3, ZSCAN30, ZSWIM6, ZZZ3

Column: jciinsight-8-161042-s033.xlsx-HPI-Unnamed_0; jciinsight-8-161042-s033.xlsx-HPI-gene
Caption: Supplemental table 5
Genes (89): ACTR3, AFF3, AHR, ARGLU1, ARHGEF6, ARL6IP1, ARPC2, ATG101, ATP2A3, BHLHE40, BRAF, BRD2, BSG, BUD23, CANX, CARHSP1, CCDC107, CD99, CEMIP2, CHLSN, CLN8, CNPPD1, DHX29, DNAJB1, DUSP23, EIF4A3, EPSTI1, FCRL5, FOXP1, FUBP1, GABARAPL2, GATAD2A, GPSM3, H2AZ2, HLA-DQA2, HLA-DRB5, HSPA1A, HSPA1B, ITGB1, JAML, KBTBD2, KLF6, LENG8, LITAF, LTB, MAP3K8, MPC1, MRPL35, MYD88, N4BP2L1, NEDD4L, NEDD9, NR4A3, NTAN1, PA2G4, PDE4A, PGAP1, PHACTR1, PIM2, PLEKHF1, PPA1, PPP1CB, PRNP, PSMA5, RAB11FIP1, RAB5A, RBMX, RCSD1, RGS1, RNASET2, RNF149, RPS26, RSL1D1, SEC11C, SGK1, SLA, SLC31A2, SMAD4, SMDT1, SRGN, SSR4, STAT1, TIPARP, TM2D3, TRAF4, TRAPPC1, TXNL1, UAP1, ZBTB44
